Paper: PMC9899238
Source: Rummagene, which extracts columns of genes from supplementary tables. Genes are given as human symbols even where the study used another organism, and not in the table's order.

Column: 41598_2023_Article_29316.nxml--Gene_makers
Caption: sets of monocyte, neutrophil, natural killer cell , and CD8 + T cell (Table **3**)  Correlation analysis between PRR11 and relate genes of immune cells. *P < 0.05; **P < 0.01; ***P < 0.001PNOS2PTGS2IRF5CD163VSIG4MS4A4ACCL2CD68IL10CD86CD115CD11BCCR7HLA-DPB1HLA-DRACD11CKIR2DL1KIR2DL3KIR3DL2CD8ACD8BT-betSTAT4STAT1TNF-AIFN-γGATA3STAT6IL13BCL6IL21STAT3IL17AFOXP3CCR8TGF-βPD-1 (PDCD1)CTLA4LAG3TIM3 (HAVCR2)CD19CD79A
Genes (38): IRF5, CD68, GATA3, CSF1R, MS4A4A, STAT4, ITGAM, FOXP3, VSIG4, NOS2, KIR2DL1, IL21, KIR2DL3, BCL6, HLA-DRA, HLA-DPB1, IL17A, PTGS2, CCR8, CCL2, OCA2, IL13, CD8A, STAT3, CD86, KIR3DL2, CCR7, IL10, TBX21, STAT1, CD19, STAT6, CD8B, ITGAX, CTLA4, CD79A, CD163, LAG3
